Source: Rummagene, which extracts columns of genes from supplementary tables. Genes are given as human symbols even where the study used another organism, and not in the table's order.

Genes (5): FLT4, IGFBP4, KSR1, PLA2G2A, TTBK1
Column: mmc1.pdf-2-Target_Genes; mmc3.pdf-16-Target_Genes

Paper: PMC12887272
